Paper: PMC11371903
Gene lists read by software from the paper's tables and supplementary files (Rummagene). Names were converted to human gene symbols, whatever the organism studied; row order is not kept.

Column: zjae122.nxml-Table_3-Unnamed_0; table_s1-s4_apr2024_zjae122.xlsx-Table_S3-Table_S3_Annotation_of_top_genes
Genes (10): BRIP1, CCDC22, CYB5D1, DDX4, GBP4, PHAX, PLOD2, SORD, XRN2, ZNF773

Column: table_s1-s4_apr2024_zjae122.xlsx-Table_S1-Unnamed_1
Genes (14): AR, ATRAID, FDFT1, FDPS, GGPS1, HMGCR, HMGCS1, IDI1, IDI2, MVD, MVK, PMVK, SLC37A3, SQLE

Column: table_s1-s4_apr2024_zjae122.xlsx-Table_S1-Unnamed_2
Genes (40): ALDOB, ALPL, ANO5, AP2S1, B3GAT3, CHST3, CLCN5, CTNS, CTSK, CYP3A4, EHHADH, FAH, FGF23, G6PC1, GALNT3, GALT, GATM, GNAS, GORAB, HRAS, KL, KRAS, LIFR, LRP5, MBTPS2, NBAS, NHERF1, NRAS, OCRL, P4HA1, PHEX, PLOD3, PLS3, PTH1R, SGMS2, SLC10A7, SLC2A2, TAPT1, XYLT1, XYLT2

Column: table_s1-s4_apr2024_zjae122.xlsx-Table_S2-Table_S2_Results_of_candidate_gene-based_association_analysis_for_AFF
Genes (152): ABCC6, ACOXL, ACVR1, AHSG, ALDOB, ALPK1, ALPL, ANKH, ANO5, ANO6, ATRAID, B4GALT7, BGLAP, BMP1, BMP2K, BMP4, BMP6, BMPR1A, BMPR1B, BMPR2, BRAT1, CD37, CDH11, CFAP58, CHERP, CLCN5, CLCN7, CNGB1, COG4, COL1A1, COL1A2, CREB3L1, CRTAP, CRYBB2, CTNS, CUL9, CYP1A1, CYP27B1, CYP3A4, DCN, DOCK2, DSPP, ECM1, EDC3, EHHADH, EML1, ENPP1, ERCC6L2, FAH, FAM20C, FBN1, FDFT1, FDPS, FGF23, FGFR1, FKBP10, FN1, FOXK2, G6PC1, GALNT3, GALT, GGA3, GGCX, GORAB, HEPHL1, HHAT, HMGCR, HMGCS1, IDI1, IDI2, IFITM5, ITGB1, ITGB1BP1, KCNMA1, KDELR2, KDM4C, KL, LIFR, LIPN, LRP5, LRRC1, LUM, LURAP1L, MBTPS2, MGA, MGP, MVK, NBAS, NGEF, NHERF1, NRAS, NT5E, NTPCR, NVL, OCRL, OR2L13, OR51T1, P4HA1, P4HB, PCK2, PGAP2, PGAP3, PGRMC1, PHEX, PIGO, PIGV, PIGW, PIGY, PLEKHM1, PLOD2, PLOD3, PLS3, PMVK, POLI, PORCN, PPA1, PPEF2, PPIB, PTH1R, SAMD9, SEC24D, SERPINF1, SERPINH1, SF3B3, SGMS2, SHC4, SLC10A7, SLC15A5, SLC2A2, SLC34A1, SLC37A3, SLC8A1, SNAPC4, SNX10, SP7, SPARC, SPP1, SQLE, SYDE2, SYTL2, TAPT1, TCIRG1, THBS2, TMEM25, TMEM38B, TNFRSF11A, TNFRSF11B, VDR, WNT3A, XAB2, XYLT1, XYLT2
